Paper: PMC3401442
Source: Rummagene, which extracts columns of genes from supplementary tables. Genes are given as human symbols even where the study used another organism, and not in the table's order.

Column: gks257.nxml--Gene_name_s
Caption: candidate partners of C4orf14 was dominated by proteins of the mitochondrial small ribosomal subunit (**Table 1**)  Protein interactions with C4orf14 identified by Orbitrap LC/MS/MS analysis and quantified by SILAC labellingC4orf14MRPS22MRPS27MRPS28; MRPS35MRPS17MRPS23MRPS15MRPS2MRPS29MRPS31MRPS7MRPS10PTCD3MRPS5MRPS6MRPS34MRPS11MRPS9MRPS26MRPS25MRPS14MRPS21MCATMRPS18BERAL1LRP130;LRPPRCMRPS24METT11D1CHCHD1C1QBPPTCD1CPVL;PSEC0124RNMTL1MRPS33LONP1MRPL12TFB1MPOLRMTTFAMMRPP2;HADH2LRRC59PYCR2ALDH18A1CLPBDLST
Genes (41): ALDH18A1, C1QBP, CHCHD1, CLPB, DAP3, DLST, ERAL1, LONP1, LRRC59, MCAT, METTL17, MRM3, MRPL12, MRPS10, MRPS11, MRPS14, MRPS15, MRPS17, MRPS18B, MRPS2, MRPS21, MRPS22, MRPS23, MRPS24, MRPS25, MRPS26, MRPS27, MRPS31, MRPS33, MRPS34, MRPS5, MRPS6, MRPS7, MRPS9, NOA1, POLRMT, PTCD1, PTCD3, PYCR2, TFAM, TFB1M

Column: gks257.pdf-2-Gene_name_s
Genes (21): DAP3, MRPS10, MRPS11, MRPS14, MRPS15, MRPS17, MRPS2, MRPS21, MRPS22, MRPS23, MRPS25, MRPS26, MRPS27, MRPS31, MRPS34, MRPS5, MRPS6, MRPS7, MRPS9, NOA1, PTCD3
